Paper: PMC11532391
Gene lists read by software from the paper's tables and supplementary files (Rummagene). Names were converted to human gene symbols, whatever the organism studied; row order is not kept.

Column: 41467_2024_Article_53761.nxml-Table_3-qPCR_primer
Genes (12): CFLAR GAPDH GNG14 IFIH1 PCDHGA4 PCDHGA6 PSMB8 RBCK1 SAMD9 TDRD5 ZNF222 ZNF284

Column: 41467_2024_53761_MOESM4_ESM.xlsx-Figure_6b-Y
Genes (233): AARS2 ACADM ACTL6A ADAR AHCTF1 AKAP8 AKAP8L AKR7A2 ALDH18A1 ALDH7A1 API5 ARG1 ATP5F1A ATP5F1B ATP5F1C BAZ1B BCLAF1 BLMH BRD4 CALU CAND1 CBX3 CBX5 CCT2 CCT3 CDC5L CEBPZ CHD4 COPA CPSF3 CPSF6 CSE1L CSTF3 DDX18 DDX21 DDX24 DDX27 DDX39B DDX42 DDX46 DDX5 DDX54 DHX15 DHX9 DIS3 DNAJB6 DSG1 DYNC1H1 EEF1A1 EIF3B EIF3I EIF4A1 EIF4A3 EIF4B ELAVL1 EXOSC10 FBL FECH FUS FYTTD1 GATAD2B GLUD1 GNL3 GTF3C5 H1-3 H4C15 HADHA HCFC1 HDAC2 HDX HELLS HNRNPA2B1 HNRNPAB HNRNPC HNRNPF HNRNPH1 HNRNPK HNRNPL HNRNPM HNRNPR HSD17B10 HSP90AA1 HSP90AB1 HSPA1A HSPA5 HSPA8 HSPA9 IGF2BP1 ILF3 JAK1 KHDRBS1 KPNA6 KPNB1 KRT5 KRT79 L3MBTL2 LAS1L LIG3 LMNB1 LONP1 MATR3 MCM3AP MCM5 MCM7 MDN1 MPHOSPH8 MRE11 MSH6 MTA2 MTHFD1L MTREX MYBBP1A NELFB NKRF NOL9 NONO NOP56 NOP58 NSA2 NSF NUCLEOLIN NUP93 OBI1 OGT PAF1 PARP1 PCGF6 PDIA6 PDS5A PDS5B PHGDH PNN POLR1E PPHLN1 PRDX3 PRPF6 PRPF8 PSMD2 PTBP1 PYCR1 PYCR2 RACK1 RBBP4 RBM15 RBM17 RBM25 RBM26 RBM39 RBM4 RCN1 RCN2 RFC1 RFC5 RNF2 RPL10 RPL13 RPL14 RPL17 RPL18 RPL18A RPL19 RPL21 RPL24 RPL28 RPL3 RPL34 RPL4 RPS14 RPS16 RPS18 RPS2 RPS24 RPS4X RRP12 RSL1D1 RTCB RUVBL1 RUVBL2 S100A8 SAFB SART1 SCAF4 SERPINH1 SF3A3 SF3B2 SIN3A SMARCA4 SMARCA5 SMARCC1 SMC1A SMC3 SNRPD3 SON SPINDOC SPRR2D SRBD1 SRRM1 SRRM2 SRRT SRSF1 SRSF10 SRSF4 SRSF7 SUGP2 TARDBP TASOR TASOR2 THRAP3 TIMM44 TMPO TOP1 TOP2A TOP2B TPR TRA2A TRAP1 TRIM28 TUBA1B TUBB TUBB4B TUFM U2AF1 U2SURP URB1 USP15 VIM XPC XPO1 ZC3H11A ZNF326 ZNF512 ZNF597 ZNF638

Column: 41467_2024_53761_MOESM4_ESM.xlsx-Figure_6e-Unnamed_0
Genes (5): IFIH1 PSMB8 SAMD9 ZNF222 ZNF284

Column: 41467_2024_53761_MOESM4_ESM.xlsx-Figure_S2a-Y
Genes (115): AATF ADD3 AKAP8 AKAP8L ATP5F1A ATP5F1C BPTF CAD CALU CCT3 CHD1L CLTC CMSS1 COPA COPG2 CSTF3 CTNND1 DARS1 DDX19A DDX6 DIS3 DNAJA3 EHMT1 EHMT2 EIF3F EPRS1 FASTKD2 FASTKD4 FECH FEN1 GATAD2B GCDH GNL2 GSTK1 GTF3C2 HCFC1 HDLBP HNRNPUL2 HSPA8 IDH3G KHDRBS1 KHDRBS2 L2HGDH LAS1L LMNB1 LRRC1 MATR3 MDN1 MPHOSPH8 MRE11 MRPL10 MSH6 NCAPD3 NCAPG2 NCBP1 NUP188 NUP62 NUP93 ORC4 P4HA1 PBRM1 PPHLN1 PPP6R3 PPT1 PRPF38B RANGAP1 RBM15 RCN2 RFC5 RPL13 RPL13A RPL15 RPL21 RPL23 RPL28 RPL34 RPL37A RPL4 RPLP0 RPS24 RUVBL2 SENP3 SLAIN2 SLFN11 SMARCA1 SMARCB1 SMARCC2 SMARCE1 SPEN STAG2 SUGP2 TARS2 TASOR TASOR2 TIMM44 TRIM28 TRIP13 TRRAP UBE2E1 UBE2E3 VAT1 VIRMA WAPL WDR82 WIZ XPC YLPM1 YWHAE ZC3H13 ZCCHC8 ZNF318 ZNF326 ZNF512 ZNF638 ZNF644

Column: 41467_2024_53761_MOESM4_ESM.xlsx-Figure_S2a-Y_1
Genes (144): ABCF1 ACADM ADAR ALDH7A1 ALYREF ANKFY1 API5 ARF1 ARF4 ATP5F1A BAZ1A CAD CAND1 CBX1 CHD4 CLASP1 COPE CPSF2 CPSF4 CSE1L CTTN DCTN1 DCTN2 DDX1 DDX39A DDX39B DDX5 DLD DNAJA3 DNM1 DNM2 DNM3 DOCK7 EEF2 EHMT1 EHMT2 EIF3C EIF3H EIF4A1 EIF4A2 EPB41L2 EXOSC10 FASTKD4 FUS GATAD2A GTF3C2 GTF3C3 GTF3C4 H1-2 H1-3 H1-4 H2AZ1 HCFC1 HDAC1 HDLBP HLTF HNRNPH1 HNRNPL HSD17B10 HSPA1A HSPA8 ILF3 IPO5 IRS4 JAK1 KHDRBS1 KPNA1 KPNA2 KPNA4 KPNB1 L2HGDH LMNB1 LONP1 LUC7L2 MATR3 MBD3 MCM5 MGME1 MORF4L1 MPHOSPH8 MRPL10 MSH2 MTREX NUMA1 NUP107 PABPC4 PARP1 PCBP1 PELP1 PHGDH PKP2 PLS1 PLS3 PPHLN1 PPIA PPP2R1A PSMC5 PSMD1 PSMD2 PTBP1 PUF60 PYCR1 RAD50 RAN RBBP7 RBM39 RBM4 RCN1 RFC1 RFC4 RPL10 RPL14 RPL21 RPP30 RUVBL1 SCRIB SEPTIN2 SIN3A SLFN11 SLIT2 SNRNP40 SPEN STAG2 STRBP SUGP2 TARDBP TASOR TASOR2 THOC5 TIMM44 TNPO1 TOP1 UTRN WASHC2C WASHC4 WASHC5 WDR82 WIZ XRCC5 YWHAE ZCCHC8 ZNF512 ZNF638 ZNF644

Column: 41467_2024_53761_MOESM4_ESM.xlsx-Figure_S2a-Y_2
Genes (146): ACTL6A ADAR AHCTF1 AKAP8 AKAP8L AKR7A2 ALDH18A1 ALDH7A1 ATP5F1A ATP5F1C BAZ1B BCLAF1 BRD4 CALU CAND1 CBX5 CCT2 CCT3 CDC5L CHD4 COPA CPSF3 CPSF6 CSE1L CSTF3 DDX24 DDX39B DDX42 DDX5 DDX54 EIF3B EIF3I EIF4A1 EIF4A3 EIF4B EXOSC10 FBL FYTTD1 GATAD2B H1-3 HDX HELLS HNRNPF HNRNPH1 HNRNPK HNRNPL HNRNPM HSD17B10 HSPA1A HSPA9 ILF3 JAK1 KHDRBS1 KPNA6 KPNB1 L3MBTL2 LAS1L LIG3 LMNB1 MATR3 MCM3AP MDN1 MPHOSPH8 MRE11 MTA2 MTHFD1L MTREX MYBBP1A NELFB NKRF NOL9 NONO NOP56 NOP58 NSF NUP93 OBI1 PAF1 PCGF6 PDS5A PDS5B POLR1E PPHLN1 PRDX3 PRPF8 PSMD2 PTBP1 PYCR1 PYCR2 RBM15 RBM25 RBM39 RBM4 RCN1 RCN2 RFC1 RPL14 RPL18A RPL21 RPL24 RPL28 RPL3 RPL34 RPS14 RPS24 RRP12 SAFB SART1 SCAF4 SERPINH1 SF3A3 SF3B2 SIN3A SMARCA4 SMARCA5 SMARCC1 SMC1A SMC3 SNRPD3 SON SPINDOC SRRM1 SRRT SRSF10 SUGP2 TARDBP TASOR TIMM44 TMPO TOP1 TOP2A TOP2B TRIM28 TUBA1B TUBB TUBB4B TUFM U2AF1 U2SURP URB1 USP15 XPC XPO1 ZC3H11A ZNF512 ZNF638

Column: 41467_2024_53761_MOESM4_ESM.xlsx-Figure_S2a-Y_3
Genes (177): AARS2 ACADM ADAR AHCTF1 AKAP8 AKAP8L ALDH18A1 API5 ARG1 ATP5F1A ATP5F1B ATP5F1C BAZ1B BCLAF1 BLMH CAND1 CBX3 CBX5 CDC5L CEBPZ COPA CSE1L CSTF3 DDX18 DDX21 DDX24 DDX27 DDX39B DDX46 DDX5 DDX54 DHX15 DHX9 DIS3 DNAJB6 DSG1 DYNC1H1 EEF1A1 EIF3B EIF4A1 EIF4A3 ELAVL1 FBL FECH FUS FYTTD1 GATAD2B GLUD1 GNL3 GTF3C5 H4C15 HADHA HCFC1 HDAC2 HELLS HNRNPA2B1 HNRNPAB HNRNPC HNRNPF HNRNPH1 HNRNPK HNRNPL HNRNPM HNRNPR HSP90AA1 HSP90AB1 HSPA1A HSPA5 HSPA8 IGF2BP1 KHDRBS1 KPNA6 KPNB1 KRT5 KRT79 LONP1 MATR3 MCM5 MCM7 MDN1 MPHOSPH8 MRE11 MSH6 MTREX MYBBP1A NELFB NKRF NONO NOP56 NOP58 NSA2 NSF NUCLEOLIN NUP93 OGT PARP1 PDIA6 PHGDH PNN PPHLN1 PRDX3 PRPF6 PTBP1 RACK1 RBBP4 RBM15 RBM17 RBM26 RBM39 RBM4 RCN1 RCN2 RFC1 RFC5 RNF2 RPL10 RPL13 RPL17 RPL18 RPL18A RPL19 RPL21 RPL24 RPL28 RPL3 RPL34 RPL4 RPS16 RPS18 RPS2 RPS4X RRP12 RSL1D1 RTCB RUVBL1 RUVBL2 S100A8 SCAF4 SF3B2 SIN3A SMARCA4 SMARCA5 SON SPRR2D SRBD1 SRRM2 SRSF1 SRSF10 SRSF4 SRSF7 SUGP2 TARDBP TASOR TASOR2 THRAP3 TIMM44 TMPO TPR TRA2A TRAP1 TRIM28 TUBA1B TUBB TUBB4B TUFM U2SURP URB1 VCP VIM WAPL XPC XPO1 ZC3H11A ZNF326 ZNF512 ZNF597 ZNF638

Column: 41467_2024_53761_MOESM4_ESM.xlsx-Figure_S2b-Y
Genes (25): AKAP8 AKAP8L DDB1 DDX6 EHMT1 EHMT2 HCFC1 HDAC1 HDAC2 OGT PABPC4 PPHLN1 PTBP2 RBM7 RPA2 SIN3A SPEN SUGP2 TASOR TASOR2 WIZ XPC ZCCHC8 ZNF638 ZNF644
